Paper: PMC12592546
Source: Rummagene, which extracts columns of genes from supplementary tables. Genes are given as human symbols even where the study used another organism, and not in the table's order.

Column: 41392_2025_2458_MOESM2_ESM.xlsx-C3H4O2_K_Sites-Gene_names
Genes (66): RAB1A, DMKN, RAD51AP2, ARHGAP21, BARX2, SYNPO2, GBP7, PRPSAP2, IGF2BP2, TCF4, PGM1, VPS39, CEP41, STX4, LAMA5, ZNF280A, DNAH6, SNRNP200, SCN3A, WASHC5, TTC17, FBXO4, TPM1, SALL1, TANK, REXO2, RUNDC1, PTBP1, SUPT6H, PADI1, BIN1, SUN1, SRSF11, SORCS1, SMCHD1, IZUMO3, GOLGA4, DORIP1, TLE1, KLHL13, PRPF3, FAM135A, SLC14A1, P2RX5, AKAP5, RPF2, UFSP2, DCHS2, NAV3, IFRD1, PNPLA8, MEMO1, PHTF2, TET2, DMXL1, CMSS1, CBX4, SHCBP1L, MRPS35, STXBP3, SYK, GIPC1, PPARGC1A, CNBD2, KRT74, GRAMD1C
